Paper: PMC6525249
Source: Rummagene, which extracts columns of genes from supplementary tables. Genes are given as human symbols even where the study used another organism, and not in the table's order.

Column: 41598_2019_Article_43556.nxml--HSP_family
Caption: based on the median expression in each database used as a cutoff. We identified **1**  Association of 96 genes encoding heat shock proteins with overall survival of breast cancer patients from TCGA and KM plotterKaplan_Meier plotter p-value0,0012**DNAJA2DNAJA3DNAJA4DNAJB1DNAJB2DNAJB3DNAJB4DNAJB5DNAJB6DNAJB7DNAJB8DNAJB9DNAJB11DNAJB120,054DNAJB140,003**DNAJC2DNAJC3DNAJC4DNAJC5DNAJC5BDNAJC5GDNAJC6DNAJC7DNAJC8DNAJC90,0094**DNAJC11DNAJC12DNAJC13DNAJC140,2716DNAJC16DNAJC17DNAJC18DNAJC19DNAJC20DNAJC21DNAJC22DNAJC23DNAJC24DNAJC25DNAJC26DNAJC27DNAJC28DNAJC29DNAJC30
Genes (37): MKKS HSP90AB1 HSPA12B HSPD1 HSPB6 CRYAA HSPB8 HSPA8 HYOU1 HSPA1L HSPA4L HSPA12A HSPA4 CCT7 CCT6B ODF1 HSPE1 HSPA1A HSPB2 HSPA13 HSPB9 HSPA5 HSPA9 CCT3 HSPA1B HSPB3 BBS12 CCT4 HSPB7 CCT8 HSP90B1 HSPA6 HSPA14 TRAP1 IFT25 CRYAB CCT5

Column: 41598_2019_Article_43556.nxml--HSP_family_1
Genes (42): DNAJC2 DNAJC19 DNAJC4 DNAJB5 DNAJC24 DNAJC17 DNAJC7 DNAJC5G DNAJC30 DNAJC3 DNAJC16 DNAJC18 SEC63 DNAJB9 GAK DNAJC5 SACS DNAJC22 DNAJC13 DNAJB6 DNAJC5B DNAJB7 DNAJB4 DNAJB12 DNAJC6 DNAJC27 DNAJB8 DNAJB14 DNAJB2 DNAJB11 DNAJC14 DNAJA2 DNAJB1 DNAJC8 DNAJC28 DNAJC21 DNAJC9 DNAJC11 DNAJA3 DNAJC12 DNAJC25 DNAJA4

Column: 41598_2019_Article_43556.nxml--Univariate_analysis
Genes (7): ERBB2 TCP1 HSPA2 CCT6A CCT2 HSCB HSP90AA1
